Paper: PMC8452764 (part 2 of 2)
Source: Rummagene, which extracts columns of genes from supplementary tables. Genes are given as human symbols even where the study used another organism, and not in the table's order.

Column: 41467_2021_25683_MOESM6_ESM.xlsx-RNA_binding-Unnamed_7
Caption: Among **4**  Supplementary Data 4
Genes (53): ANKRD17, NHP2, MRPL11, PABPC4, CCT6A, ROCK2, SRSF6, WDR6, ANP32A, TAF15, PRPF38A, BST2, TRIM21, ATXN2, NAP1L1, RBM19, DDX3X, DDX39B, AGO1, CSDE1, HNRNPD, SRRM2, XRCC5, NUCLEOLIN, NME1, SLU7, RPL18A, DNM1, STIP1, BRCA1, VCP, CDC5L, TCOF1, MAGOHB, MTDH, YY1, STRAP, ANXA1, COPA, PPAN, HNRNPH3, FASTKD4, ANKHD1, RARA, PAPOLA, HMGB1, PPP1R8, SNRPA1, SNRPB, THUMPD1, YWHAG, HDGF, RNPS1

Column: 41467_2021_25683_MOESM6_ESM.xlsx-protein_binding-protein_containing_complex_binding
Caption: Among **4**  Supplementary Data 4
Genes (77): MYC, ID1, FCGRT, PTPRF, ADD3, GAS2, CPEB4, FOS, DDX3X, PAK1, SBDS, SMAD7, HMGB1, GCH1, LGALS8, ITGA6, NAA16, TGFB3, ALAD, RAC1, CORO1A, COXFA4, XRCC5, RBM3, NUF2, LTBP4, RUVBL2, ITGAV, DDX39B, BAK1, PTCH1, ADM2, BIRC2, HSPA5, HMGN1, PANX1, ITGAL, RNF168, DNM1, SALL2, RNF40, VCP, PTK2B, MBD3, NECTIN1, FBN1, BRD4, CD81, KLHL17, SNX9, NHERF1, IQGAP3, BAG6, KATNB1, MYO19, GIT1, PLTP, PQBP1, H2AZ1, TUBB, BMP2K, BLTP3B, CORO7, BLOC1S6, TSHR, ARID1A, SMARCA5, TAPBP, HDAC6, SNRPB, ANKRD54, SHC1, TSPAN4, VLDLR, IKBKG, NME1, APC

Column: 41467_2021_25683_MOESM6_ESM.xlsx-protein_binding-Unnamed_10
Caption: Among **4**  Supplementary Data 4
Genes (45): RUVBL2, SNRPB, VLDLR, IKBKG, TUBB, ADD3, ARID1A, HMGN1, PAK1, DDX39B, PANX1, SMARCA5, GCH1, HMGB1, BRD4, TAPBP, DDX3X, PTK2B, TSPAN4, NME1, BMP2K, ID1, FOS, FCGRT, BAG6, MYC, PTPRF, NECTIN1, ITGAV, SHC1, CD81, XRCC5, ITGAL, DNM1, BIRC2, HDAC6, TGFB3, RAC1, BAK1, NHERF1, SMAD7, ITGA6, HSPA5, LGALS8, VCP

Column: 41467_2021_25683_MOESM6_ESM.xlsx-enzyme_regulatory-Enzyme_regulatory_activity
Caption: Among **4**  Supplementary Data 4
Genes (65): BIRC2, PYGO2, ADGRV1, SHOC2, TANK, CKS2, BTRC, CCNC, SOCS5, ARAP1, ROCK1, PIK3CA, PTTG1, AGAP1, MBIP, WDTC1, DDX3X, POT1, SOCS6, BCAS3, TBC1D19, CLPX, NSMAF, GTF2H4, ANKRD54, PPP1R12B, BCR, PPP1R35, BMP2K, ARHGAP30, IQGAP3, PPP1R8, GTF3C4, GSKIP, ARHGAP15, SIPA1L3, RALBP1, APC, SH3BP5L, GDI2, YWHAG, FNIP1, XRCC5, PSMD3, GAPVD1, FAM13B, HACD3, GIT1, SPINT1, MAT2B, WAS, VCP, ANXA1, BNIP2, ARL2, BST2, APP, PSME2, ATP2A3, GPS2, BAG2, INCENP, CST3, ARHGDIA, TAOK3

Column: 41467_2021_25683_MOESM6_ESM.xlsx-enzyme_regulatory-Unnamed_11
Caption: Among **4**  Supplementary Data 4
Genes (31): GPS2, CCNC, BCR, DDX3X, XRCC5, GAPVD1, ROCK1, BIRC2, PSMD3, BMP2K, GTF3C4, WDTC1, YWHAG, INCENP, ATP2A3, HACD3, APP, GTF2H4, PSME2, AGAP1, WAS, ARHGDIA, VCP, FNIP1, BTRC, CST3, ANXA1, RALBP1, PIK3CA, PPP1R8, BST2

Column: 41467_2021_25683_MOESM6_ESM.xlsx-ribonucleotide_binding-ribonucleotide_binding
Caption: Among **4**  Supplementary Data 4
Genes (93): MTHFS, VCP, MAP2K3, UBE2G1, AGAP1, ROCK1, RAC1, IP6K2, CCT2, VARS1, CLPX, IRGQ, SRR, MAST4, MAP3K7, IFT27, MYO19, PAK1, PKN1, P2RY1, PTK2B, KIF2A, ACBD4, PNKP, RHOT2, TRNT1, ARFRP1, PAPOLA, TKFC, CCT6A, P2RX4, KCNJ11, KIF15, GAK, AURKB, ARL2, GIMAP7, RAB11A, DGKZ, MIEF1, ATP11B, UBE2J2, CDC42, RUVBL2, DDX31, UBE2H, PI4KB, ERCC6L2, DARS2, RAB1A, BMP2K, DDX42, UBE2M, INO80, PFKM, RPS6KB2, BCR, ERCC6L, ETNK1, NME6, AKT2, GCH1, XRCC5, HSPA5, NEK1, ACADVL, PIK3CA, NME1, TUBB, TAOK3, SBK1, DNM1, LATS1, CSNK1A1, MTG1, FLAD1, CLP1, AK3, FAM20C, DDX3X, DDX39B, SEPTIN9, LMTK3, EPHB6, UCKL1, CLK1, SMARCA5, MAPKAPK3, PKN3, CDC6, ROCK2, ATP2A3, ARFIP2

Column: 41467_2021_25683_MOESM6_ESM.xlsx-ribonucleotide_binding-Unnamed_9
Caption: Among **4**  Supplementary Data 4
Genes (44): CDC6, DDX39B, SMARCA5, BMP2K, RAB1A, ROCK1, RUVBL2, ATP2A3, NME6, PNKP, FLAD1, PAK1, EPHB6, VCP, KIF2A, MAP2K3, ROCK2, CCT6A, AKT2, NME1, TUBB, BCR, XRCC5, CDC42, UBE2H, MAP3K7, KCNJ11, GAK, HSPA5, RAC1, CCT2, PFKM, PTK2B, DNM1, RAB11A, PIK3CA, GCH1, AURKB, P2RY1, AGAP1, PKN1, PAPOLA, RPS6KB2, DDX3X

Column: 41467_2021_25683_MOESM6_ESM.xlsx-ion_binding-transition_metal_ion_binding
Caption: Among **4**  Supplementary Data 4
Genes (61): POLR1A, TRIM21, ERI2, ADA, OGFOD3, FBXO30, SLC30A5, EGR1, MIB2, ZC3HC1, KLF7, ZGRF1, BRCA1, TRIM27, ZFPL1, MDM4, TRIM35, ALAD, RARA, ZCCHC9, TRIM52, TRIM16, HHIP, MGAT2, EGLN1, ZNF146, HDAC6, FAXDC2, ZKSCAN5, TRIM73, NR2F2, ADAMTS1, EHMT1, USP33, PNMA3, TRIM34, MSMO1, P2RX4, ADA2, SLU7, RORC, CYP2U1, ZNF638, RNF145, ZNF207, GCH1, NR1H2, NR1D1, PAPOLA, ZNF75D, APP, TRIM66, EXTL2, ZNF22, ALKBH2, TRIM11, ZCCHC8, FAM20C, MTR, BIRC2, ZMYM2

Column: 41467_2021_25683_MOESM6_ESM.xlsx-ion_binding-Unnamed_12
Caption: Among **4**  Supplementary Data 4
Genes (21): TRIM35, MTR, BIRC2, RARA, HHIP, EGR1, EGLN1, TRIM34, ERI2, TRIM27, HDAC6, TRIM66, PAPOLA, GCH1, MGAT2, TRIM21, APP, SLU7, BRCA1, ADA, TRIM11

Column: 41467_2021_25683_MOESM5_ESM.xlsx-m6Am_genes_with_decreased_peaks-m6Am_genes_with_decreased_peaks
Caption: of m6A peaks was drastically decreased in the 5′UTR when PCIF1 was depleted (Fig. **3**)  Supplementary Data 3
Genes (2190): MSMO1, GPSM3, TMEM70, ESYT3, CDKN3, DCAF1, VGLL4, NOMO3, EGLN1, B3GAT3, ENDOG, COX8A, CD164, CDK13, SPTY2D1, NUS1, ARID1A, PLSCR1, MAGOHB, GMNN, BOLA2-SMG1P6, EIF4A3, RNF130, PTPRC, POLD2, HMGXB4, ANKS1A, UBIAD1, ZNF837, JADE2, CFAP97D2, WDTC1, THEMIS, PEX12, PSEN1, ZNF780A, SIT1, COQ10B, ZNF711, WDR53, RBM19, UQCRH, TBPL1, SPOP, SGO1, TSSK6, RGMB, CDKN1C, MDH2, LONP1, CMTM3, HOXC10, ZBED6, AP5S1, GABARAPL1, PGM2L1, RPS6KB1, TMF1, MOAP1, KCNN3, EIPR1, CCDC125, ETS1, LGMN, NAT1, TSPOAP1, ATP5PF, ALAD, PDE6B, RPAP3, MAP3K7, EFNB1, TUBGCP4, VKORC1, GABPB2, TMEM126A, BPNT2, PCNA, SLMAP, PQBP1, MASTL, TBCEL, PTPA, LAGE3, WASF1, TPMT, AP1B1, MED24, WIZ, RALGAPB, CKAP2, JRKL, MINDY2, PINLYP, HSPA5, FAM13B, IQGAP3, CELF2, DAD1, SEC23IP, PHGDH, PLTP, FUT4, COX6C, UQCRQ, PDSS2, ADGRV1, AHSA1, PSME2, HAGH, RALBP1, CASP8AP2, CCDC88A, STK32C, PYGO2, MYBL2, TRIM56, TBC1D19, BLOC1S6, ADD1, CES3, APBA3, CLIC4, CREB1, BCL7A, TRIM26, CCDC32, GATA3, ADO, ZGRF1, ESYT1, MAP3K21, USP1, MZF1, CNPY2, KNTC1, EEF1AKMT3, BTG2, IDI1, AP2M1, CLSPN, VPS53, MFAP1, TRAF3IP3, TRIM34, MAML3, MYB, C1GALT1C1, KLF9, RAB1A, PLPBP, ENOX2, LRRCC1, KANTR, KNL1, AP4E1, GALNT2, NUDCD2, DDB2, PARP1, PMAIP1, ITM2B, WDR6, LRRC58, HEXD, DOCK10, STK11, EMC4, ALKBH2, KLC2, PNISR, TMA16, HSPBP1, SH3BP5L, TRIM21, CORO1A, CNTROB, RRS1, BHLHE40, C14orf119, TXNL4A, MYCBP2, ST3GAL6, PAK1, CA8, STX6, MCM2, SLC25A19, BCL11B, GLB1, ELOF1, POLG, DCUN1D2, MYC, TMEM135, SMIM19, IER5L, USP14, ACTR6, LYRM1, C2orf81, WDFY1, MAN1A1, POLK, TIFA, YBX3, RCHY1, RAD51, TMEM132D, SLC16A13, PBX4, DDX50, PLEKHA3, FAM3C, MAML1, CDC26, ZNF507, C6orf47, DPAGT1, CCNK, CLINT1, ALDH1A2, FAM221A, MOB1A, MTFR2, GON4L, ZNF562, RGS9BP, MYL6B, GTF2H4, FIS1, COX16, TACC2, EIF5A, XRCC5, COQ7, NAA15, TMEM115, PML, SNX27, CSDE1, MBD3, HAUS5, GINS4, ALAS1, PDCD6, NCAPD2, ERCC6L2, FLI1, ZNF621, EMB, ZBTB21, CWC27, STRN3, CHCHD3, ACTMAP, PARVG, RAB11FIP3, NHP2, ZKSCAN5, UBE2Z, NOTCH3, CDC6, SLC8B1, KLF6, CHD4, ARL8B, CTXN2, GSTO1, DCAF11, ARHGEF2, PPP2R3C, C14orf93, TRIM27, NUP133, MTDH, ZNF747, PARG, NEK1, TMEM60, PFKM, CHMP2B, HNRNPA2B1, RIMKLB, AIMP1, EMC9, MUS81, SRSF6, NAT14, SEC11A, DGKZ, JAGN1, TSSC4, ARSG, IST1, SLC30A5, SKA3, EIF1AX, COPS5, RAB43, ITGAV, BMI1, COPB1, GPN2, RGCC, RBMS2, BPNT1, PPP1R12B, INTS9, ATRAID, MYLIP, NIPA2, DDX3X, BRD10, APAF1, SBK1, UBE2D3, B3GALNT2, HYAL3, BCL2, PTMS, SMG9, PRKAG2, TDG, ALKBH3, UBE2E1, TMTC3, SLC25A20, SF3B5, NCAPH2, SMC5, FXR2, BTF3, JPH2, TGFB3, MON1B, CNEP1R1, PAICS, STIP1, GET4, TUBB4A, CTSD, RCOR1, MLXIP, ZNF460, IGLL1, RPL39L, SNX14, PNKP, TRMT2B, VPS35L, ATP1B3, MRPS23, TMEM128, SOCS5, CCDC18, TSHR, TRIM73, DHCR24, NAA38, SERBP1, EIF5B, ACTR3, TMBIM6, KCNC1, SLC43A1, SMS, RUVBL2, ATXN7, TRANK1, HERPUD1, CDC42SE1, SRR, PRPF19, APOLD1, EIF2B2, ZDHHC24, JADE3, PYCR2, GDE1, RIDA, GNG5, ERI1, YBX2, BLTP3A, WAC, PHC3, STAMBP, DDIT3, MED19, NDST3, CD46, SORD, BRD4, ZNF211, CCND3, CEP290, UBAP1, SRSF1, SLC39A9, TLX2, PNMA8A, SH2D5, ZNF212, CD69, CLHC1, PBRM1, ZBTB44, PNMA3, TTI2, SLC16A3, FHIP2A, THAP5, UCKL1, P2RY1, RMC1, ZNF20, ZNF148, CMC4, GLCE, RDH10, CTR9, PSMF1, TTK, C2CD3, DYNLL1, TAF9, CEBPB, TMEM218, KIF18B, MADD, DCAF8, MED12, GRM4, CDC42BPA, FAM53C, GRHL1, BRD2, JRK, PSMB1, MTERF1, ZFPL1, HNRNPU, NR2C1, UTP3, ZBTB47, WDR55, MEAK7, EVL, HINT2, ZNF800, ACADM, F2R, VPS54, CBR4, SNX17, DNAJB11, CRYZ, RPL26L1, THUMPD1, SEMA4F, OCIAD1, DHFR, HMGN2, ELF1, NOCT, ILF3, KDELR1, TATDN2, SWI5, GSKIP, KIAA0513, KIF2A, SMC2, RNPC3, MAST4, BIN2, APC, OTUD6B, RPL18A, TBCB, BMP8B, KLHL17, MRPL11, TMEM43, ASTE1, ZNF646, SMG5, CCT6A, MRPS33, PDLIM2, E2F2, ROGDI, IL2RG, TFAP2C, TST, SDAD1, IWS1, AIFM1, LDHA, TMEM87B, IGSF3, ANAPC1, PPIP5K2, ERF, BCL2L12, PLEKHA2, RPTOR, ANKRD34A, KIF2C, CCSAP, SNRNP70, ZMYM2, SNRPA1, EEF2K, MARCHF5, TNFSF8, ZNF576, TAF6L, RASSF3, TM9SF3, CHMP3, FBXO5, RAP2B, EAPP, GNL1, RPRML, LIPE, SLC35G2, AEBP1, CHAF1A, RNF40, KLF7, ZCWPW2, FBXW4, ANKRD42, ATP5MC3, RAC1, ANKRD13A, EGR1, ZNF417, SPCS2, RBM27, FAM187A, HGH1, IL16, LUC7L3, SHISA5, H3-3A, PTTG1, CYP20A1, ANKRD17, RPA3, KBTBD8, DBNL, RNF168, SMTN, FABP5, PPM1H, UROD, AKT2, HARBI1, WDR59, SRSF11, IL4I1, SATB1, SLC25A46, CYP2R1, CPSF7, EID2, GRB2, DYRK3, HDAC6, TAF1C, ISG20L2, KLHDC4, LPAR5, RDM1, STAU1, NFAT5, PTGES3, FAM114A2, ZNF547, MXRA8, SSH2, TAGLN2, BMPR1A, ZNF75D, TOMM5, PIH1D1, WBP11, ATM, SEC22A, ENTREP3, EBP, PSME3, MAPRE2, SSBP1, JAK2, TMEM170A, NAGK, BLK, FBXL3, ZC4H2, ERP44, ERMAP, SHC1, NARF, PDS5B, CARD19, HSPA1B, GGT1, IFI16, ARHGAP15, MAGEH1, FNBP1, DTL, HIVEP2, KHNYN, BNIP3L, RAP1B, DHX15, SEC16A, HDDC2, PUS7L, HDHD2, SNUPN, ROCK1, CDADC1, HHIP, ZNF180, INTS10, FTSJ1, TMEM39B, ZNF367, KDM5D, ZNF438, RNASEH2B, CKLF-CMTM1, PCSK5, NEK2, CFAP410, ACTR8, FZD1, ANLN, ZNF407, ZFPM1, FKBP4, TOB1, TTC21A, RAB14, NSMCE1, ANXA1, B9D1, WIPF2, FDPS, TRA2B, DDX5, FRG1, PACSIN2, CORO7, OGFOD3, ZNF518B, RAB27A, MBP, ADAM10, PDE4DIP, WDR76, EIF1B, CDC16, CKLF, RFC3, DBP, ATP23, KCTD3, DPP8, CNOT10, FNBP1L, MTR, ASB7, YIPF4, YIPF2, LRRC59, HLTF, ITK, FLAD1, OGFOD1, CENPH, SLA2, CD63, PMEPA1, ADAM22, SPTSSA, NDUFAF4, ZNF789, RAB7A, TK2, UBE2A, KATNB1, OGDH, DEPTOR, PPP1CB, ZNF668, BCAS2, PAN2, DMXL2, GMPPA, FNIP1, SELPLG, CERS6, EHBP1L1, YWHAQ, TGFB1, PUS10, RBM12, BIRC2, EFCAB14, BST2, ZSCAN18, ARF4, AK2, VPS29, PRPF18, RAD1, C3orf18, NUDT9, GTF3C5, THYN1, NFKBIB, MOB3A, UBB, DIAPH3, PTPN1, LMTK3, DIAPH1, MELK, TOP1, CNOT9, ERI2, AP4B1, NUDC, KDM2B, PIK3R4, H2BC15, CTSC, DOK2, ALG10, YWHAG, ZSWIM3, ACTN1, MAGT1, SLC25A27, CLP1, SLC25A33, NPRL2, OSBPL7, VPS37A, POLR1A, MAP3K3, P2RX4, ZNF451, STING1, LARP4, GDF9, TEN1, CXCR4, ARMC7, CPEB4, ATP6V0C, ATG13, KIF11, UBE2D1, MMUT, LGALS8, INPP5D, UBAP2, SLC31A1, COA4, ITSN1, ZNF142, CDC5L, CATSPERG, LAMTOR2, SKP2, FOS, PPT2, ATG12, NOTCH1, PDLIM7, GNG2, CLK2, BTAF1, ATP2A3, SGPL1, PTOV1, PCNX4, DNAAF2, WSB1, ATRN, AAAS, ADAT1, GGPS1, MAGED2, FASTKD4, LIG3, RBM42, CLEC11A, SIPA1L3, ANTXR1, TCOF1, TRIM52, ZNF101, SLC25A29, MTMR1, NEDD1, VRK1, EDEM1, SINHCAF, PPFIA4, PKN2, SNX18, BTRC, TMEM8B, KLF2, POT1, CCDC142, CDCA3, SLC35B4, SIDT2, RIC8A, FADS2, ZNF565, FYN, FGD1, CCDC22, SLC41A1, BAK1, CCDC15, RORC, HMG20A, TADA3, TNPO3, MOB1B, LRP11, LAIR1, FLT1, HSD17B4, TIPARP, SCRN2, DUT, PLAUR, VAMP1, GPSM1, DOCK7, TMEM147, HNRNPD, SELL, PHF12, LTBP4, KAT5, SLU7, UPRT, ALDH3A2, PPP4C, POLE3, BBS2, GPR176, TKFC, ANAPC13, ANKRD11, NDN, TYW3, FRMD5, CISD2, YIF1B, SPIN4, RPL23A, MAP4K1, CLTC, ZFY, IARS1, PANX1, ZNF586, ELOVL4, TSPYL2, ZNF749, C16orf54, ZNF468, ABHD13, TSLP, ZDHHC14, HYCC1, KNSTRN, MNX1, EFHD2, RBM14-RBM4, RBMXL1, FUZ, TUBB, DCTN5, NUDT5, TBC1D16, UHRF1, PTCH1, SLC2A1, ADA, MFGE8, NAIF1, APTX, OSBPL11, CENPA, TNFSF10, MCRIP1, BNIP2, CD1E, DRC10, STAT6, LRRC37A3, MATCAP1, TP53I11, MAP2K3, GTF2IRD2B, POLL, RNMT, GAK, SEM1, RBM23, NRGN, SV2C, GORASP1, NAA80, ANXA2R, PPP2CA, ANKRD28, MGAT4A, MBIP, TIAL1, AZIN1, ALKBH6, PNRC1, GNB1, BCAS3, TRAPPC6B, SAMD9L, MLLT1, CDK5RAP3, ZCRB1, SBDS, PLCD1, MCM6, RBBP7, PAXBP1, TLE1, NR1H3, MRPL37, NKD2, DUSP1, DIDO1, MORF4L2, DDX39B, NECTIN1, COPA, P4HB, OPN3, CCHCR1, PPP2CB, SLC12A7, CSNK1A1, ERVK3-1, ERCC6L, OSBPL8, CLPX, CHAC1, MAGEL2, CEP350, ETNK1, ZNF286A, MAN2A2, MTMR14, FLNB, SF3A3, STK25, AREL1, OGT, MAEA, PPP2R2A, ITM2A, ASPM, RIOX1, CPSF6, ARHGAP25, AFF3, SIAE, GFOD1, DCTN2, UBE2K, SIAH1, IGF2BP1, ONECUT2, KLF5, AFF4, ZC3H18, SLC38A2, LUC7L, TMCO1, ARF6, TTC14, DVL3, ID1, UBE2M, DTNBP1, ACOT8, SEC22B, PPAN, SLC71A1, HERPUD2, TMEM248, PHB2, EMC6, UBE2J2, ZNF207, CTDSP2, HMX3, UNC50, SRSF9, ANAPC5, SNRPA, PTCD1, PCM1, YTHDF2, MFAP3, ING1, MFSD8, NUDT3, TXLNA, SHOC2, TTI1, TMEM185B, PTPN6, VPS52, HSP90B1, CDK2AP2, ASAH1, HACD3, NOTCH2, SLC39A8, MOSPD1, TREX2, PFKFB3, CES2, DYNLT2B, CALML4, TMEM217, RHPN1, BBS9, DDX42, ARHGDIA, SIGIRR, RSRP1, C4orf50, ARL6, BAD, CEP78, HNRNPH3, IGSF8, CLIC1, RPL36, NDUFA8, PPIF, POLA2, CAPN10, WDR75, RECQL5, VAPA, CIPC, SLC7A8, OARD1, CNOT8, CST3, PAPOLG, TAF7, COPB2, PAPOLA, WDR45B, GK5, NOL10, KPNB1, NANS, ZNRD2, TCF7L2, GIMAP7, LZTFL1, MED11, ENO1, NMT2, PGPEP1, EMP3, GAPVD1, MID1IP1, C17orf67, POLR1G, RFX1, SPRED2, MYEF2, EXOC6B, RSPH3, PPM1F, C1orf122, CCDC90B, NUDT1, BUB1B, PPP6R1, FKBP14, HCFC1R1, LMNB1, RASEF, KATNA1, OTUD7B, RARA, TOR1AIP1, ST3GAL1, PHPT1, FAHD1, ATG3, KIFAP3, MTFR1, NKX2-2, WIPI2, PLCL1, SLC25A16, ABHD18, KDM5A, SCN3A, SPINT1, SFMBT1, ABCF1, VPS25, NUF2, ZC3H7B, TROAP, ZC3H13, MDM4, SUFU, BCR, CLPB, CNOT3, FDFT1, RBIS, ITGA6, TACO1, ATF4, MAFK, CALM2, TAF8, SCD, APP, ARL14EP, UCHL5, NOXO1, GCC1, PTPRF, MTX2, PSRC1, FAM177A1, RUVBL1, ARL2, LCK, ZCCHC8, CD1A, FAM3A, NPRL3, BMPR2, GGNBP2, PCMT1, FASTKD5, XRN2, CEP41, TRIM66, FRYL, AGO1, SREBF1, NDUFB10, RALA, KRAS, RBBP6, ARPP21, ZNF175, DPYSL2, DGLUCY, PABIR3, PPP1R8, VPS8, NOMO2, NLRC3, SNRPD2, AGAP2, LAMTOR5, RSU1, EPOP, GPATCH2L, VAV1, TMEM132A, ZNF654, ATRNL1, ZFAND1, PSMC2, NEDD8, RTN2, CPSF4, MRS2, ANKRD49, CMTR1, ALG6, SCFD2, MOV10, PPM1K, ENO2, SLC38A1, BLOC1S2, ZNF701, RHNO1, SMARCA5, LRRC23, AQR, LYSMD1, MTF2, ARHGAP30, C4orf46, HDAC8, VCP, EFCAB11, AURKB, SLC2A3, NDUFC2-KCTD14, PLK1, ANKRD13C, COX5A, TIA1, IP6K2, ENKD1, CFAP119, VLDLR, YAF2, STX10, CEP63, ABRACL, CAPS, RBM26, LBHD1, TMEM87A, TBCA, ETNK2, CTH, FAM222B, CITED2, DYNC1LI1, DYNC1H1, RRP12, BANF1, SLX1B, B3GALT9, WDR82, TRNT1, MPC2, MAPKAPK3, SLC6A6, NAA50, PIK3CA, C16orf86, FBXW8, ATG2B, PDIA3, CWC22, DARS1, ZNF622, VTI1B, TMSB4X, CD96, ATP11B, RCC1L, ETAA1, ATF5, KIRREL1, SYT5, HMCES, VPS72, SPON2, NEIL3, RLIM, SUPT3H, YWHAB, LSM1, ERGIC1, HCCS, MDFI, IRF1, NAA16, C6orf120, ABCB8, POM121C, VARS1, ST20-MTHFS, SCAND1, AP1G1, TAOK2, TRUB2, EXTL2, PRPS1, ZBED3, ZMPSTE24, MYO1G, KANK2, KAT7, DNAJC2, HDGF, NGLY1, XPO1, ZNF782, CCNC, SEPTIN9, ENSA, XRCC4, CNOT1, GIT1, SMAD6, MGA, PDIA5, RPS6KA5, HACL1, NETO1, DDX31, ATP6V0E2, HNRNPLL, UGGT1, SNAPC1, ARAP1, EMC3, IKBIP, PAIP2B, RND1, KLHL23, RPS6KB2, MED15, PNP, AGAP1, MRPL42, MIMS1, NAP1L1, UBE2C, PFDN6, C9orf85, ZNF891, ITPA, TBC1D22B, PDXK, DUSP18, ECD, SHQ1, GPS2, ARFRP1, ZFP36L2, AKIRIN2, SARS1, SSR1, SEPTIN11, PSAT1, CDYL, HDAC7, WBP1L, FAM20C, B4GALT6, ANKHD1, ZNF160, PNMA1, E2F3, MGAT2, APOL6, PIF1, LAMP3, PEX13, RTN4, KANSL1, AFTPH, TMED3, AMPD3, CDC42, ZNF44, VPS4B, YTHDF3, DHX16, RNPS1, MFSD11, UBN1, AGPAT1, NFYC, PIGW, BLTP3B, RHOH, OSTC, LRRC61, ATRX, ITGB2, PKN1, NUCKS1, CD6, PPP1R12A, UBQLN1, EPM2A, CENPE, ELAC2, TMEM123, ABI1, TCF12, NSMAF, RBM14, AKR1A1, GYPC, TOMM40L, OAZ2, SNIP1, DCUN1D1, LSM14A, POGLUT2, SOCS6, NR1D1, DNM1, CLUH, FBXO30, SMAD7, TAF12, RNF150, ZBTB45, AKNA, EIF2AK1, PTK2B, CDIPT, HOXC4, HEBP2, VPS18, NME1-NME2, HMBOX1, ATG2A, OR3A2, CIAO3, DHCR7, FAM110A, JTB, UBR5, PRKAR2A, ANKRD54, MIA3, B3GAT1, OAZ1, PCED1A, RAB35, ANKHD1-EIF4EBP3, CDC73, GADD45A, HPS4, MIEN1, CYP2U1, PNN, POM121, TYMS, STAG2, ZNF567, TAPBP, PRMT5, AVPR2, RBCK1, NUP62, THOC6, VMP1, NAB2, PPP1R15B, IRX5, USP33, NDUFS1, PRPF3, G6PC3, SLC52A2, TRIM16, ZKSCAN1, TYW2, BHLHE23, DNAJB1, ZCCHC9, MIEF1, MAFF, KMT5A, DGAT1, TBC1D22A, USP19, AASS, SIPA1, APLP2, CHMP2A, ATOSB, MTHFD1, ATF3, AZI2, FAM43A, FAM91A1, TPRKB, ALDOC, TMED2, PHLDA1, HMGN1, PI4KB, HADH, PNPLA2, KLC1, SNX9, ECHDC1, EHD1, AK3, INCENP, TIMM23, FBF1, LMF1, PRMT2IP, PAGR1, SUPT5H, NEIL1, PDRG1, ANO6, CEBPA, USP38, HACE1, ASH2L, IKBKE, NME1, BAG2, ACAD9, TRIP11, WEE1, CYTH2, FOXRED2, CD81, POU3F3, HOXB4, RAB11A, ZNF672, RNH1, KDM5C, PSENEN, CDK5RAP2, ORAI1, FCGRT, DIS3L2, GRAP2, LSM5, PLP2, TDRKH, TRAPPC2B, NRROS, ATF7IP, MORF4L1, PLEKHO1, CENATAC, BPGM, YY1, ITGAL, ANKH, MANF, ATP2B4, ORAI2, KIF15, CHD2, RIPK3, DARS2, MSN, TRPM2, MTF1, ABHD2, FBXL12, DNAJC6, DNTTIP1, SNRPB, SREBF2, IFIH1, SUPT7L, MYO19, SETD7, ZNF488, ADA2, ZSWIM1, GSE1, NDFIP1, CRLF3, NINJ2, CRTC2, HOXD13, SLC12A4, NDC80, WDR7, NR1H2, NOTCH2NLA, LCP2, MRTFA, ARID4B, ACOT13, STK40, YWHAE, HPS3, CLN3, SPA17, LMBR1L, SLC25A44, MCUB, ZNF146, OSTF1, HIF1A, NDUFC2, DUSP28, SLC3A2, YKT6, BTN2A1, FAM149B1, MTG1, PTPN22, PTPN7, LZTS2, PIMREG, N4BP2L1, KIAA1586, KIF14, UBE2G1, NAGA, SLC4A1AP, MGMT, BTN2A2, NDUFAF1, PNMA8B, POLR2J3, UGDH, CMTM6, MTNAP1, DHX38, UBE2V1, CENPI, MIS12, DDAH2, CEP104, BRD3, SLA, PSMD7, DZIP1, TXNDC5, CLTB, PRCC, COXFA4, UGP2, GUCD1, CFAP36, BMP4, POU4F1, CACNB1, PSIP1, TADA2B, HAPSTR1, TRIM11, TAF3, GABPB1, ZNF696, EHMT1, MIPEP, SPIN2B, PUM1, TMEM91, ADK, SRSF2, ZNF776, ADD3, PDE4D, PECAM1, ZNF638, NUTM2A, LSS, CAMK2N2, INTS7, UBE3B, KIF18A, ZDHHC4, TRIM54, UBE2H, RBM7, CCDC51, TIAM2, FGFR1OP2, ZNF347, SPRYD7, WHAMM, BOLA2, ZBTB33, TXNRD1, ASXL1, ZNF655, ATP8B2, PACRGL, MTRFR, ZNF780B, STEEP1, HMGB2, PRKAR1A, RERE, GTF2I, ARF3, OSBPL5, RBL1, RIOK3, C2orf42, HNRNPUL2, VPS45, TOB2, MIB2, BCOR, CTNNB1, GPI, PA2G4, FNTB, WBP4, FAM199X, RPE, INTS2, MTHFS, PSMD3, CFAP298, PTRH2, ZNF548, PTPRK, PELI1, AIP, DYRK1A, GLCCI1, NFATC3, ADM2, ZNF771, GFOD2, TRAM1, PTMA, RBM45, AKIP1, SLC39A1, SIX6, JOSD2, SEC63, GATC, FBH1, PRPF38A, ASF1B, ZNF224, CD53, ZBTB6, SLC35A1, SLC25A23, THAP6, FAXDC2, THTPA, SAPCD2, CCT2, ADAM17, ZNF616, ZNF398, SEC14L1, NUMA1, C8orf82, DUS2, KRIT1, H2AZ1, SH3KBP1, SEL1L, CUL1, ZNF512, HMGB1, KANK1, TMEM250, GNAI2, MRM1, OCEL1, ZNF41, NCOA7, TINF2, TUBGCP2, ST13, C10orf88, NOP58, BAZ1B, RHOT2, YJU2B, MRPL19, BOLA1, WDHD1, TMEM126B, STAG1, ANGEL2, ASXL2, KIF5A, ARID4A, ARF1, GCH1, TMEM39A, PPFIBP1, NAV1, PCDHB2, MARS1, SKA2, WAS, ZNF264, FAN1, SIRT2, SMPD4, CYFIP2, C8orf44-SGK3, EIF1, PSMB8, TYSND1, STARD7, SEH1L, NUP93, CEP170, DEGS1, ENDOV, CYREN, PARP3, SALL2, KPNA4, TPM3, RNF213, KDM4A, NBPF3, DYNLL2, HSPB1, RNF167, TAF15, SP4, TANK, MED10, YME1L1, OGG1, MIF, CELSR2, BLOC1S5, GANC, ZEB1, MAT2B, SF3A2, KBTBD7, RBM4B, YWHAZ, METTL13, ZFP69B, ZNF594, SH2D2A, ZNF319, PNRC2, PPAT, MKRN3, DGCR2, DHDDS, LAPTM4A, SLC39A7, BRCA1, FAM76B, SELENOH, ARV1, NUSAP1, TOX, THOP1, PRKD2, LAT, NUCLEOLIN, SNX15, ANP32B, ZNF497, DBR1, HSPA6, SGPP1, NUP42, KBTBD4, USP27X, PCIF1, ZSCAN32, USB1, LARP7, FGD3, SLC25A45, PPP1R35, CD1C, PAF1, ANP32E, TNFRSF1A, JMY, WWOX, SLC1A5, ZNF827, NDEL1, NR6A1, ELP1, TESPA1, TTC1, TMPPE, EIF2S1, SACM1L, NDUFB6, HSBP1, RANGRF, SFXN3, TRIM38, ST3GAL2, ROCK2, BTD, CEPT1, QNG1, ARHGAP11B, TAB2, ZNF428, EPHB6, IDH2, NEK4, NSUN6, YPEL1, ADAMTS1, OGN, FEM1C, NEU3, PANK2, ARPP19, NHERF1, NUP37, OSR2, NASP, MAP7D1, FNDC3B, FAM32A, TRMT6, TRIM74, PAX6, SYMPK, ATIC, SND1, KHSRP, FGFR1, PPP1R3E, KDELR2, LASP1, SUSD4, POLD3, TMSB15B, NME6, PFAS, ACADVL, ELOVL5, TFAM, ZNF382, C14orf39, FBN1, RAB28, RNASEH2A, HNRNPDL, CSTF3, MEX3C, GTF2E1, TSPYL1, MAD1L1, UBE3C, RAB5IF, TBCD, DCUN1D3, JUND, ACBD4, GDI2, REXO1, BUD31, TRAPPC1, CLEC16A, TUSC2, DLG2, VTA1, ATXN2, GGA2, PHLDB2, USP9Y, NEDD9, TRIB2, PRKRIP1, CD3G, ZNF227, IFI30, UPF1, MAX, EAF2, BCL9L, PSMD12, NSMCE2, ECT2, ZNF317, ZNF461, DENND1C, USP32, RB1, MFSD12, ZFP36L1, DIS3, WDR1, INO80C, CNR2, NR2F2, OFD1, ZNF22, TMED1, C11orf71, VASH2, HEMK1, ATL2, TLE3, IKBKG, UQCC5, FLVCR1, RBM25, STYXL1, RNF31, EOLA1, TNRC6B, HES1, RBM3, RNF145, DEF8, IRF3, TBCK, DGKA, LARS1, KCTD19, FLOT1, ZC3HC1, SURF4, AP5M1, EIF4EBP1, CFAP20, GOT2, ATG101, TSLIG1, TCF7, RTN3, ATP6V1D, MRPL20, EIF2AK3, MICAL1, IKZF1, TIPRL, IFT27, SMC4, SH3BP2, SLC35G1, ARFIP2, CD247, RNF220, CSRP1, STRAP, HDAC9, SYNM, DCAF5, XPR1, MAGEF1, JPT1, ARHGAP44, METTL3, UBA1, KYAT3, TMEM120B, PLXNA3, SAE1, PGRMC1, PITHD1, IFITM1, ERO1A, MED22, TRIM45, APBB3, WNK1, KXD1, HIC2, INO80, EHBP1, NEDD8-MDP1, SLC39A6, COA5, COX17, CLK1, FBXO38, NOTCH2NLC, TLE5, ZNF490, GLO1, PSMA1, EOLA2, PKN3, CKS2, TMEM102, SMOX, SH2B1, MKRN1, SERTAD2, NXPE3, ZNF510, BPTF, BAG6, PDE6D, PLEKHG4, ITPRIP, ZFAND6, DAGLB, ATOSA, AGFG2, AIDA, CFAP69, ITM2C, QRICH1, PDCD6IP, TYK2, MXI1, NOL8, LATS1, TMEM138, SLC33A1, MANBAL, BMP2K, SNRNP25, PATZ1, AURKAIP1, S1PR1, TTC9C, ACAP1, HCFC1, SPTLC3, GOSR1, EIF1AD, RPRD1A, DMTF1, U2AF2, TRIM35, MPZL1, PABIR2, RREB1, IRGQ, RNF146, PRRC2A, DCAF16, TSPAN4, MAF1, UCK2, PRDM4, PHKB, IRX3, CSRNP2, PARL, RPAP1, ATG10, FYRD1, STX16, TAOK3, ZFHX2, CD38, MIIP, KCNJ11, PABPC4, GTF3C4, ETFDH, ZNF540, DNAJC13, C11orf58, CTNNBL1, HNRNPAB, ARGLU1, MYADM, MEAF6, GAS2, KLC4, CDK2, ACOT7, MACROD1, ZNF219, DENND1A, DBF4B, ANP32A, GBP3, PIGX, ATP6V1E1, SRRM2, WDR83
